Source: Rummagene, which extracts columns of genes from supplementary tables. Genes are given as human symbols even where the study used another organism, and not in the table's order.

Genes (6): OPA1, TMEM126A, OPA3, DNM1L, ACO2, RTN4IP1
Column: BMRI2019-3698742.nxml--Primer_code
Caption: of bands per primer and band size (in bp) ranging from 300 to 2000 (**Table 8**)  List of primers, their sequence, number and size of DNA bands generated by RAPDOPA1OPA2OPA3OPA4OPA5OPA6OPA7OPA8OPA9OPA10

Paper: PMC6487127
